Gene lists read by software from the paper's tables and supplementary files (Rummagene). Names were converted to human gene symbols, whatever the organism studied; row order is not kept.

Genes (6): NDC80, PPP1R3A, TG, TEAD1, DPEP1, TBXT
Column: children-09-01195.nxml--NPmot_pt
Caption: gender, diagnosis (with and without developmental disorders) (Table 7) and age (Table 8 and **Table 9**)  Post-hoc Scheffe test scores for the age rangesTGMLMDPTGHECSORAATotal

Paper: PMC9406802
